Paper: PMC4741663
Gene lists read by software from the paper's tables and supplementary files (Rummagene). Names were converted to human gene symbols, whatever the organism studied; row order is not kept.

Column: oncotarget-06-32115.nxml--miRNA
Caption: many pathways specific for the BRCA1 or BRCA2 axis (data not shown). The top **10**  IPA target gene analysis on miRNAs specifically altered between normal tissue and cancers of BRCA2 carriers and selected for qRT-PCRhsa-let-7b-5pACVR1BBTG2CDK6DVL3E2F2FAS(LG)FGF11PPP2R2Ahsa-miR-1287HTR2BRBL2RPS20hsa-miR-4443CLDN18DLL4F2RL2FASIL1RNITGA2BLRP6NCOA1NTRK3PCK1PLCL1PRKAA2RARBSMOTHBS1TNS1TRPC5hsa-miR-551bERBB4HES7MEF2CNTRK2
Genes (31): ACVR1B BTG2 CDK6 CLDN18 DLL4 DVL3 E2F2 ERBB4 F2RL2 FAS FGF11 HES7 HTR2B IL1RN ITGA2B LRP6 MEF2C NCOA1 NTRK2 NTRK3 PCK1 PLCL1 PPP2R2A PRKAA2 RARB RBL2 RPS20 SMO THBS1 TNS1 TRPC5

Column: oncotarget-06-32115-s002.xlsx-Table_SII-Unnamed_1
Caption: containing the gene names and miRNA entities for each enriched pathway is given in **Supplementary table SII**
Genes (656): ABL2 ABLIM1 ACVR1 ACVR1C ACVR2A ACVR2B AFF1 AKT3 ANAPC1 ANAPC7 ANGPT1 ANGPT2 APAF1 APC APPL1 AR ARAF AREG ARHGDIA ARHGEF12 ARNT2 ATM AXIN1 AXIN2 BAD BBC3 BCL2 BCL2L1 BCL2L11 BCL6 BCR BDNF BID BIRC3 BIRC6 BMP2 BMP2K BMP5 BMP7 BMPR1A BMPR1B BMPR2 BRAF BRCA1 BRCA2 BTC BTRC CACNA1A CACNA1D CACNA1E CACNA1F CACNA2D1 CACNA2D3 CACNA2D4 CACNB1 CACNB2 CACNB3 CACNB4 CACNG2 CACYBP CALM1 CALM2 CAMK2A CAMK2B CAMK2D CAMK2G CAMK4 CASP3 CASP8 CASP9 CBLB CCDC6 CCNB1 CCND1 CCND2 CCND3 CCNE1 CCNE2 CCNG1 CCNG2 CCNT1 CCNT2 CCR7 CD86 CDC23 CDC27 CDC42 CDK14 CDK4 CDK5 CDK6 CDKN1A CDKN1B CDS1 CEBPA CFL1 CFL2 CHD8 CHEK1 CHRD CHRM2 COL11A1 COL1A1 COL1A2 COL24A1 COL27A1 COL3A1 COL4A1 COL4A3 COL4A4 COL4A6 COL5A2 COL5A3 COL6A6 COP1 CREB1 CREB3L2 CREB5 CREBBP CRK CRKL CSF1 CSF1R CSNK1A1 CSNK1A1L CSNK2A2 CTBP1 CTBP2 CTNNA2 CTNNA3 CTNNB1 CTNNBIP1 CUL1 CUL2 CUL3 CUL4A CUL4B CUL5 CXCL12 CXCR4 CXXC4 CYCS DAAM1 DAPK1 DAPK2 DCN DDB1 DDB2 DDIT4 DDX5 DKK2 DOT1L DPYSL2 DPYSL5 DUSP1 DUSP10 DUSP14 DUSP16 DUSP22 DUSP4 DUSP5 DUSP6 DUSP8 DVL3 E2F2 E2F3 E2F5 EFNA3 EFNA4 EFNA5 EFNB1 EFNB2 EFNB3 EGF EGFR EGLN1 EGLN2 EIF4B EIF4E ELANE ELK4 ELOC EP300 EPAS1 EPHA2 EPHA3 EPHA4 EPHA5 EPHA6 EPHA7 EPHB2 EPHB4 EPHB6 EPOR ERBB2 ERBB3 ERBB4 ERCC8 EREG ERG ETS1 ETV1 ETV5 EWSR1 EYA1 F2R FAS FASLG FBXO2 FBXO4 FBXW11 FBXW7 FGF16 FGF18 FGF2 FGF21 FGF23 FGF5 FGF7 FGF9 FGFR1 FGFR2 FLNA FLT3LG FN1 FOS FOXO1 FOXO3 FRAT1 FRAT2 FRS2 FST FYN FZD10 FZD4 FZD5 FZD6 FZD7 FZD8 G6PC2 GAB1 GADD45A GADD45G GDF6 GHR GLI2 GLI3 GNA12 GNAI1 GNAI3 GNB1 GNB2 GNB5 GNG12 GNG2 GNG5 GNGT1 GOLPH3 GPC4 GRB2 GRIA3 GSK3B GYS1 HDAC2 HERC3 HERC4 HHIP HMGA2 HOXA9 HPGD HSP90AA1 HSP90B1 HSPA1B HSPA8 HUWE1 ID1 ID2 ID4 IFNA14 IFNA16 IFNAR1 IFNG IGF1 IGF1R IKBKB IL1R1 IL2RA IL2RB IL4R IL6R IL7 IL7R INHBA INHBB INSR IRAK1 IRAK2 IRAK3 IRAK4 IRS1 ITCH ITGA1 ITGA10 ITGA2 ITGA3 ITGA5 ITGA6 ITGA7 ITGA8 ITGAV ITGB1 ITGB5 ITGB6 ITGB8 JAK2 JMJD1C JUN JUP KDM6A KDR KIDINS220 KIT KITLG KLF3 KLHL13 KLHL9 KMT2A KRAS LAMA1 LAMB4 LAMC1 LAMTOR3 LEF1 LPAR1 LPAR4 LPAR6 LRP6 LTBP1 MAF MAP2K1 MAP2K7 MAP3K1 MAP3K11 MAP3K13 MAP3K2 MAP3K3 MAP3K4 MAP3K5 MAP3K7 MAP4K3 MAPK1 MAPK10 MAPK12 MAPK14 MAPK8 MAPK8IP1 MAX MCL1 MDM2 MDM4 MECOM MEF2C MEIS1 MGRN1 MID1 MITF MKNK1 MKNK2 MLLT3 MMP2 MMP3 MRAS MSH3 MTOR MYB MYCN NCAM2 NCK1 NCK2 NCOA4 NCOR1 NEDD4 NEDD4L NF1 NFAT5 NFATC1 NFATC2 NFATC3 NFATC4 NFKB1 NFKBIA NFKBIZ NGEF NGF NLK NR4A3 NRAS NRG4 NRP1 NSD2 NTF3 NTRK2 NTRK3 OSMR PAK1 PAK2 PAK4 PAK5 PAK6 PAX3 PAX5 PAX8 PBX1 PBX3 PDGFB PDGFC PDGFD PDGFRA PDK1 PERP PHLPP1 PHLPP2 PIAS2 PIK3AP1 PIK3CA PIK3CB PIK3CD PIK3CG PIK3R1 PIK3R3 PIK3R5 PKN2 PLCB1 PLCB4 PLD1 PLXNA2 PLXNB2 PLXNC1 PMAIP1 PORCN PPARG PPIL2 PPM1A PPM1B PPM1D PPP2CA PPP2CB PPP2R1A PPP2R1B PPP2R2A PPP2R2B PPP2R3A PPP2R3C PPP2R5A PPP2R5C PPP2R5D PPP2R5E PPP3CA PPP3CB PPP3R1 PPP3R2 PRCC PRDM4 PRICKLE1 PRICKLE2 PRKAA1 PRKAA2 PRKACB PRKACG PRKCB PRKN PRKX PRLR PRNP PSEN1 PSEN2 PTCH1 PTEN PTGS2 PTK2 PTPRQ RAC1 RAC2 RAF1 RALA RALGDS RAP1A RAP1B RAPGEF1 RAPGEF2 RARB RASA1 RASA2 RASGRF1 RASGRF2 RASGRP1 RASSF5 RB1 RBL1 RBL2 RCHY1 REL RELA RELN RET RHOA RHOBTB1 RHOBTB2 RIPK2 RNF7 ROBO1 ROBO2 ROCK1 ROCK2 RPS6 RPS6KA1 RPS6KA3 RPS6KA5 RPS6KA6 RPS6KB1 RPS6KB2 RRAS2 RRM2 RUNX1 RUNX1T1 RUNX2 SDC1 SEMA3A SEMA3D SEMA3F SEMA3G SEMA4G SEMA5A SEMA5B SEMA6D SEMA7A SENP2 SESN1 SESN3 SFRP1 SFRP2 SFRP4 SGK3 SHC1 SHC3 SHC4 SHH SHISA5 SIAH1 SIX1 SIX4 SKP1 SKP2 SLIT2 SMAD1 SMAD3 SMAD4 SMAD5 SMAD7 SMO SMURF1 SMURF2 SOCS1 SORT1 SOS1 SOS2 SP1 SPP1 SRGAP1 SS18 SSX1 SSX2B STAT3 STAT5B STK36 STMN1 SUFU SV2C SYVN1 TAB2 TAOK1 TAOK3 TBL1X TBL1XR1 TCF4 TFE3 TFG TGFA TGFB2 TGFBR1 TGFBR2 THBS1 THBS2 THEM4 TLR4 TMPRSS2 TP73 TPM3 TRAF3 TRAF5 TRAF6 TRIM37 TSC1 TSC2 UBA6 UBE2A UBE2D1 UBE2D2 UBE2D3 UBE2E2 UBE2F UBE2G1 UBE2G2 UBE2H UBE2I UBE2J1 UBE2K UBE2N UBE2Q1 UBE2Q2 UBE2QL1 UBE2R2 UBE2W UBE3A UBE4A UBE4B UBR5 UNC5C UTY VANGL1 VANGL2 VEGFA VEGFC WIF1 WNT16 WNT2B WNT3 WNT3A WNT5A WNT5B WNT7A WNT9A WNT9B WT1 WWP1 XIAP YWHAB YWHAE YWHAG YWHAH YWHAQ YWHAZ ZBTB16 ZEB1 ZFYVE9 ZMAT3

Column: oncotarget-06-32115-s002.xlsx-Table_SII-Unnamed_2
Caption: containing the gene names and miRNA entities for each enriched pathway is given in **Supplementary table SII**
Genes (649): ABL2 ABLIM1 ACVR1 ACVR1C ACVR2A ACVR2B AFF1 AKT3 ANAPC1 ANAPC7 ANGPT1 ANGPT2 APAF1 APC APPL1 AR ARAF ARHGDIA ARHGEF12 ARNT2 ATM AXIN1 AXIN2 BAD BBC3 BCL2 BCL2L1 BCL2L11 BCL6 BCR BDNF BID BIRC3 BIRC6 BMP2 BMP2K BMP5 BMP7 BMPR1A BMPR1B BMPR2 BRAF BRCA1 BRCA2 BTC BTRC CACNA1A CACNA1D CACNA1E CACNA1F CACNA2D1 CACNA2D3 CACNA2D4 CACNB1 CACNB2 CACNB3 CACNB4 CACNG2 CACYBP CALM1 CALM2 CAMK2A CAMK2B CAMK2D CAMK2G CAMK4 CASP3 CASP8 CASP9 CBLB CCDC6 CCNB1 CCND1 CCND2 CCND3 CCNE1 CCNE2 CCNG1 CCNG2 CCNT1 CCNT2 CCR7 CD86 CDC23 CDC27 CDC42 CDK14 CDK4 CDK5 CDK6 CDKN1A CDKN1B CDS1 CEBPA CFL1 CFL2 CHD8 CHEK1 CHRD CHRM2 COL11A1 COL1A1 COL1A2 COL24A1 COL27A1 COL3A1 COL4A1 COL4A3 COL4A4 COL4A6 COL5A2 COL5A3 COL6A6 COP1 CREB1 CREB3L2 CREB5 CREBBP CRK CRKL CSF1 CSF1R CSNK1A1 CSNK1A1L CSNK2A2 CTBP1 CTBP2 CTNNA2 CTNNA3 CTNNB1 CTNNBIP1 CUL1 CUL2 CUL3 CUL4A CUL4B CUL5 CXCL12 CXCR4 CXXC4 CYCS DAAM1 DAPK1 DAPK2 DCN DDB1 DDB2 DDIT4 DDX5 DKK2 DOT1L DPYSL2 DPYSL5 DUSP1 DUSP10 DUSP16 DUSP22 DUSP4 DUSP5 DUSP6 DUSP8 DVL3 E2F2 E2F3 E2F5 EFNA3 EFNA4 EFNA5 EFNB1 EFNB2 EFNB3 EGF EGFR EGLN1 EIF4B EIF4E ELANE ELK4 ELOC EP300 EPAS1 EPHA2 EPHA3 EPHA4 EPHA5 EPHA6 EPHA7 EPHB2 EPHB4 EPHB6 EPOR ERBB2 ERBB3 ERBB4 ERCC8 EREG ERG ETS1 ETV1 ETV5 EWSR1 EYA1 F2R FAS FASLG FBXO2 FBXO4 FBXW11 FBXW7 FGF16 FGF18 FGF2 FGF21 FGF23 FGF5 FGF7 FGF9 FGFR1 FGFR2 FLNA FLT3LG FN1 FOS FOXO1 FOXO3 FRAT1 FRAT2 FRS2 FST FYN FZD10 FZD4 FZD5 FZD6 FZD7 FZD8 G6PC2 GAB1 GADD45A GADD45G GDF6 GHR GLI2 GLI3 GNA12 GNAI1 GNAI3 GNB1 GNB2 GNB5 GNG12 GNG2 GNG5 GNGT1 GOLPH3 GPC4 GRB2 GRIA3 GSK3B GYS1 HDAC2 HERC3 HERC4 HHIP HMGA2 HOXA9 HPGD HSP90AA1 HSP90B1 HSPA1B HSPA8 HUWE1 ID1 ID2 ID4 IFNA14 IFNA16 IFNAR1 IFNG IGF1 IGF1R IKBKB IL1R1 IL2RA IL2RB IL4R IL6R IL7 IL7R INHBA INHBB INSR IRAK1 IRAK2 IRAK3 IRAK4 IRS1 ITCH ITGA1 ITGA10 ITGA2 ITGA3 ITGA5 ITGA6 ITGA7 ITGA8 ITGAV ITGB1 ITGB5 ITGB6 ITGB8 JAK2 JMJD1C JUN JUP KDM6A KDR KIDINS220 KIT KITLG KLF3 KLHL13 KLHL9 KMT2A KRAS LAMA1 LAMB4 LAMC1 LAMTOR3 LEF1 LPAR1 LPAR4 LPAR6 LRP6 LTBP1 MAF MAP2K1 MAP2K7 MAP3K1 MAP3K11 MAP3K13 MAP3K2 MAP3K3 MAP3K4 MAP3K5 MAP3K7 MAP4K3 MAPK1 MAPK10 MAPK12 MAPK14 MAPK8 MAPK8IP1 MAX MCL1 MDM2 MDM4 MECOM MEF2C MEIS1 MGRN1 MID1 MITF MKNK1 MKNK2 MLLT3 MMP2 MMP3 MRAS MSH3 MTOR MYB MYCN NCAM2 NCK1 NCK2 NCOR1 NEDD4 NEDD4L NF1 NFAT5 NFATC1 NFATC2 NFATC3 NFATC4 NFKB1 NFKBIA NFKBIZ NGEF NGF NLK NR4A3 NRAS NRG4 NRP1 NSD2 NTF3 NTRK2 NTRK3 OSMR PAK1 PAK2 PAK4 PAK5 PAX3 PAX5 PAX8 PBX1 PBX3 PDGFB PDGFC PDGFD PDGFRA PDK1 PERP PHLPP1 PHLPP2 PIAS2 PIK3AP1 PIK3CA PIK3CB PIK3CD PIK3CG PIK3R1 PIK3R3 PIK3R5 PKN2 PLCB1 PLCB4 PLD1 PLXNA2 PLXNB2 PLXNC1 PMAIP1 PORCN PPARG PPIL2 PPM1A PPM1B PPM1D PPP2CA PPP2CB PPP2R1A PPP2R1B PPP2R2A PPP2R2B PPP2R3A PPP2R3C PPP2R5A PPP2R5C PPP2R5D PPP2R5E PPP3CA PPP3CB PPP3R1 PPP3R2 PRCC PRDM4 PRICKLE1 PRICKLE2 PRKAA1 PRKAA2 PRKACB PRKACG PRKCB PRKN PRKX PRLR PRNP PSEN1 PSEN2 PTCH1 PTEN PTGS2 PTK2 PTPRQ RAC1 RAC2 RAF1 RALA RALGDS RAP1A RAP1B RAPGEF1 RAPGEF2 RARB RASA1 RASA2 RASGRF1 RASGRF2 RASGRP1 RB1 RBL1 RBL2 RCHY1 REL RELA RELN RET RHOA RHOBTB1 RHOBTB2 RIPK2 RNF7 ROBO1 ROBO2 ROCK1 ROCK2 RPS6 RPS6KA1 RPS6KA3 RPS6KA5 RPS6KA6 RPS6KB1 RPS6KB2 RRAS2 RRM2 RUNX1 RUNX1T1 RUNX2 SDC1 SEMA3A SEMA3D SEMA3F SEMA3G SEMA4G SEMA5A SEMA5B SEMA6D SEMA7A SENP2 SESN1 SESN3 SFRP1 SFRP2 SFRP4 SGK3 SHC1 SHC3 SHC4 SHH SHISA5 SIAH1 SIX1 SIX4 SKP1 SKP2 SLIT2 SMAD1 SMAD3 SMAD4 SMAD5 SMAD7 SMO SMURF1 SMURF2 SOCS1 SORT1 SOS1 SOS2 SP1 SPP1 SRGAP1 SS18 SSX1 STAT3 STAT5B STK36 STMN1 SUFU SV2C SYVN1 TAB2 TAOK1 TAOK3 TBL1X TBL1XR1 TCF4 TFE3 TFG TGFA TGFB2 TGFBR1 TGFBR2 THBS1 THBS2 THEM4 TLR4 TMPRSS2 TP73 TPM3 TRAF3 TRAF5 TRAF6 TRIM37 TSC1 TSC2 UBA6 UBE2A UBE2D1 UBE2D2 UBE2D3 UBE2E2 UBE2F UBE2G1 UBE2G2 UBE2H UBE2I UBE2J1 UBE2K UBE2N UBE2Q1 UBE2Q2 UBE2QL1 UBE2R2 UBE2W UBE3A UBE4A UBE4B UBR5 UNC5C UTY VANGL1 VANGL2 VEGFA VEGFC WIF1 WNT16 WNT2B WNT3 WNT3A WNT5A WNT5B WNT7A WNT9A WNT9B WT1 WWP1 XIAP YWHAB YWHAE YWHAG YWHAH YWHAQ YWHAZ ZBTB16 ZEB1 ZFYVE9 ZMAT3

Column: oncotarget-06-32115-s002.xlsx-Table_SII-Unnamed_6
Caption: containing the gene names and miRNA entities for each enriched pathway is given in **Supplementary table SII**
Genes (723): ABL1 ABL2 ABLIM3 ACVR1 ACVR1C ACVR2A ACVR2B ADCY1 ADCY3 AFF1 AKT1 AKT2 AKT3 ANAPC7 ANGPT1 ANGPT2 APC AR AREG ARG2 ARHGEF12 ARNT ARNT2 ATF1 ATM ATP1A2 ATP1A4 AXIN1 AXIN2 BCL2 BCL2L1 BCL2L11 BCL6 BCR BDNF BID BIRC6 BMI1 BMP2 BMP2K BMP5 BMPR1A BMPR1B BMPR2 BRAF BRCA1 BTC BTRC C8A CACNA1D CACNA1E CACNA2D1 CACNA2D3 CACNA2D4 CACNB1 CACNB2 CACNB3 CACNB4 CACNG7 CACYBP CALM1 CALM2 CAMK2A CAMK2B CAMK2D CAMK2G CAMK4 CASP3 CASP8 CBL CBLB CCDC6 CCNA1 CCNB1 CCND1 CCND2 CCND3 CCNE1 CCNE2 CCNG1 CCNG2 CCNT1 CCNT2 CCR7 CD1D CD86 CDC23 CDC25B CDC27 CDC42 CDK14 CDK6 CDKN1A CDKN1B CDS1 CEBPA CER1 CFL1 CFL2 CHEK1 CHP2 CHRD CHRM2 COL11A1 COL12A1 COL15A1 COL1A1 COL1A2 COL21A1 COL22A1 COL24A1 COL27A1 COL2A1 COL3A1 COL4A1 COL4A2 COL4A3 COL4A4 COL4A5 COL4A6 COL5A1 COL5A2 COL5A3 COL6A3 COL6A6 COL7A1 COL9A1 COMP COP1 CPB2 CREB1 CREB3L1 CREB3L2 CREB5 CREBBP CRK CRKL CSF1 CSF1R CSNK1A1 CSNK1A1L CSNK1E CSNK2A2 CTNNA1 CTNNA2 CTNNA3 CTNNB1 CTNNBIP1 CUL1 CUL2 CUL3 CUL4A CUL4B CUL5 CUL7 CXCL12 CXCL8 CXXC4 CYBB CYCS DAAM1 DAPK1 DAPK2 DCN DDB2 DDIT4 DDX5 DKK2 DPYSL2 DPYSL5 DUSP1 DUSP10 DUSP2 DUSP22 DUSP5 DUSP6 DUSP9 DVL3 E2F1 E2F2 E2F3 E2F5 EDN1 EFNA3 EFNA4 EFNA5 EFNB2 EFNB3 EGFR EGLN1 EGLN2 EIF4B EIF4E EIF4E2 ELANE ELK4 ELN ELOC EP300 EPAS1 EPHA2 EPHA3 EPHA4 EPHA5 EPHA7 EPHB2 EPHB4 ERBB2 ERBB4 ERCC8 EREG ERG ETS1 ETV1 ETV5 EWSR1 EYA1 F2R FAS FASLG FASN FBXO4 FBXW11 FBXW7 FGF1 FGF16 FGF18 FGF2 FGF20 FGF21 FGF23 FGF5 FGF7 FGF9 FGFR1 FGFR2 FHIT FLNA FLNC FLT1 FN1 FOS FOSL1 FOXO1 FOXO3 FRAT1 FRAT2 FST FUT8 FYN FZD10 FZD4 FZD5 FZD6 FZD7 FZD8 GAB1 GADD45A GADD45G GDF6 GHR GLI3 GNA12 GNAI1 GNAI3 GNAQ GNAS GNB1 GNB4 GNB5 GNG10 GNG12 GNG5 GOLPH3 GOLPH3L GPC4 GRB2 GRIA1 GRIA2 GRIA3 GRIN2A GRM5 GSK3B GYS1 HDAC2 HERC1 HERC3 HERC4 HHIP HMGA2 HMOX1 HOXA11 HOXA9 HSPA1B HSPA8 HUWE1 IFNA14 IFNA16 IFNA21 IFNA8 IFNAR1 IFNAR2 IFNG IGF1 IGF1R IGFBP3 IKBKB IL10 IL1R1 IL2RA IL2RB IL4R IL6R IL7R INHBA INHBB INSR IRS1 IRS2 ITCH ITGA1 ITGA10 ITGA11 ITGA2 ITGA2B ITGA3 ITGA4 ITGA5 ITGA6 ITGA7 ITGA8 ITGA9 ITGAM ITGAV ITGB1 ITGB3 ITGB6 ITGB8 ITPR1 ITPR2 ITPR3 JAK1 JAK2 JMJD1C JMJD7-PLA2G4B JUN KCNE3 KDM6A KDR KIT KITLG KLF3 KMT2A KRAS LAMA1 LAMA2 LAMA4 LAMC1 LAMC2 LAMTOR3 LEF1 LIMK1 LIMK2 LIPE LPAR4 LPAR5 LRP6 LTBP1 MAF MAP2K1 MAP2K6 MAP2K7 MAP3K1 MAP3K11 MAP3K12 MAP3K13 MAP3K2 MAP3K3 MAP3K4 MAP3K5 MAP3K7 MAP4K1 MAP4K3 MAPK1 MAPK10 MAPK12 MAPK14 MAPK7 MAPK8 MAPK9 MAX MCL1 MDM2 MDM4 MECOM MEF2C MGRN1 MID1 MITF MKNK1 MKNK2 MLLT3 MRAS MSH3 MSH6 MST1 MTOR MYB MYCN NCK1 NCK2 NCOA4 NCOR1 NEDD4 NEDD4L NF1 NFAT5 NFATC1 NFATC2 NFATC3 NFATC4 NFKB1 NFKBIZ NGF NKD1 NLK NOG NR4A3 NRAS NRG4 NRP1 NSD2 NTRK2 OSM OSMR PAK1 PAK2 PAK4 PAK5 PAK6 PAX3 PAX5 PBX1 PBX3 PDE3A PDE3B PDGFA PDGFB PDGFC PDGFD PDGFRA PDGFRB PDHA1 PDK1 PER2 PERP PFKFB4 PFKL PGF PHKA1 PHKG2 PHLPP2 PIAS2 PIDD1 PIK3AP1 PIK3CA PIK3CB PIK3CD PIK3CG PIK3R1 PIK3R3 PKN2 PLCB1 PLCB4 PLCG1 PLD1 PLXNA1 PLXNA2 PLXNB2 PLXNB3 PLXNC1 PMAIP1 PORCN PPARG PPARGC1A PPIL2 PPM1A PPM1B PPM1D PPP1CB PPP1CC PPP1R12A PPP1R1A PPP1R3A PPP1R3B PPP1R3D PPP2CA PPP2CB PPP2R1A PPP2R1B PPP2R2A PPP2R2B PPP2R2C PPP2R3A PPP2R3C PPP2R5A PPP2R5C PPP2R5D PPP2R5E PPP3CA PPP3CB PPP3CC PPP3R1 PPP3R2 PRICKLE1 PRICKLE2 PRKAA1 PRKAA2 PRKAB2 PRKACB PRKAG2 PRKAR1A PRKAR2A PRKCA PRKCB PRKCI PRKX PRLR PSEN1 PTCH1 PTEN PTGS2 PTK2 PTPN1 RAB7A RAC1 RAF1 RALBP1 RALGDS RAP1A RAP1B RAPGEF1 RAPGEF2 RARB RASA1 RASA2 RASGRF2 RASGRP1 RASGRP3 RASSF5 RB1 RBL1 RBL2 RCHY1 REL RELA RELN RET RHOBTB1 RHOBTB2 RHOQ RNF7 ROBO1 ROBO2 ROCK1 ROCK2 RPS6KA1 RPS6KA2 RPS6KA3 RPS6KA6 RPS6KB1 RPS6KB2 RRAS2 RRM2 RUNX1 RUNX1T1 RUNX2 SDC1 SEMA3A SEMA3D SEMA3F SEMA3G SEMA5A SEMA6B SEMA6D SEMA7A SENP2 SERPINB1 SERPINB9 SERPINE1 SESN1 SESN3 SFRP1 SFRP4 SGK1 SGK3 SHC4 SHH SHISA5 SIAH1 SIN3A SIX4 SKP1 SKP2 SLC15A1 SLC1A1 SLC2A1 SLC2A4 SLC36A1 SLC3A2 SLC6A19 SMAD1 SMAD2 SMAD3 SMAD4 SMAD5 SMAD6 SMAD7 SMO SMURF1 SMURF2 SOCS1 SOCS2 SOCS3 SORBS1 SOS1 SOS2 SOX17 SP1 SPI1 SRGAP1 SRGAP3 SS18 STAT3 STAT5B STK11 STK36 STMN1 SUPT3H SV2C SYK SYVN1 TAB2 TAOK1 TAOK3 TBL1XR1 TCF4 TCF7L1 TEK TGFA TGFB2 TGFBR1 TGFBR2 THBS1 THEM4 TLX1 TNC TNF TNN TP53 TP73 TPM3 TRAF3 TRAF4 TRAF5 TRAF6 TRIM37 TRIP10 TSC1 TSC2 UBA6 UBE2A UBE2B UBE2D1 UBE2D2 UBE2D3 UBE2E2 UBE2E3 UBE2F UBE2G1 UBE2H UBE2I UBE2J1 UBE2K UBE2N UBE2NL UBE2O UBE2Q1 UBE2Q2 UBE2R2 UBE2W UBE3B UBE3C UBE4A UBE4B UBR5 UNC5C UNC5D VANGL1 VANGL2 VEGFA VEGFD VHL WIF1 WNT2B WNT3 WNT3A WNT5A WNT7A WNT9A WT1 WWP1 XIAP YWHAB YWHAE YWHAG YWHAH YWHAQ YWHAZ ZEB1 ZFYVE16 ZFYVE9 ZMAT3

Column: oncotarget-06-32115-s002.xlsx-Table_SII-Unnamed_7
Caption: containing the gene names and miRNA entities for each enriched pathway is given in **Supplementary table SII**
Genes (719): ABL1 ABL2 ABLIM3 ACVR1 ACVR1C ACVR2A ACVR2B ADCY1 ADCY3 AFF1 AKT1 AKT2 AKT3 ANAPC7 ANGPT1 ANGPT2 APC AR AREG ARG2 ARHGEF12 ARNT ARNT2 ATF1 ATM ATP1A2 ATP1A4 AXIN1 AXIN2 BCL2 BCL2L1 BCL2L11 BCL6 BCR BDNF BID BIRC6 BMI1 BMP2 BMP2K BMP5 BMPR1A BMPR1B BMPR2 BRAF BRCA1 BTC BTRC C8A CACNA1D CACNA1E CACNA2D1 CACNA2D3 CACNA2D4 CACNB1 CACNB2 CACNB3 CACNB4 CACNG7 CACYBP CALM1 CALM2 CAMK2A CAMK2B CAMK2D CAMK2G CAMK4 CASP3 CASP8 CBL CBLB CCDC6 CCNA1 CCNB1 CCND1 CCND2 CCND3 CCNE1 CCNE2 CCNG1 CCNG2 CCNT1 CCNT2 CCR7 CD1D CD86 CDC23 CDC25B CDC27 CDC42 CDK14 CDK6 CDKN1A CDKN1B CDS1 CEBPA CER1 CFL1 CFL2 CHEK1 CHP2 CHRD CHRM2 COL11A1 COL12A1 COL15A1 COL1A1 COL1A2 COL21A1 COL22A1 COL24A1 COL27A1 COL2A1 COL3A1 COL4A1 COL4A2 COL4A3 COL4A4 COL4A5 COL4A6 COL5A1 COL5A2 COL5A3 COL6A3 COL6A6 COL7A1 COL9A1 COMP COP1 CPB2 CREB1 CREB3L1 CREB3L2 CREB5 CREBBP CRK CRKL CSF1 CSF1R CSNK1A1 CSNK1A1L CSNK1E CSNK2A2 CTNNA1 CTNNA2 CTNNA3 CTNNB1 CTNNBIP1 CUL1 CUL2 CUL3 CUL4A CUL4B CUL5 CUL7 CXCL12 CXCL8 CXXC4 CYBB CYCS DAAM1 DAPK1 DAPK2 DCN DDB2 DDIT4 DDX5 DKK2 DPYSL2 DPYSL5 DUSP1 DUSP10 DUSP2 DUSP22 DUSP5 DUSP6 DUSP9 DVL3 E2F1 E2F2 E2F3 E2F5 EDN1 EFNA3 EFNA4 EFNA5 EFNB2 EFNB3 EGFR EGLN1 EIF4B EIF4E EIF4E2 ELANE ELK4 ELN ELOC EP300 EPAS1 EPHA2 EPHA3 EPHA4 EPHA5 EPHA7 EPHB2 EPHB4 ERBB2 ERBB4 ERCC8 EREG ERG ETS1 ETV1 ETV5 EWSR1 EYA1 F2R FAS FASLG FASN FBXO4 FBXW11 FBXW7 FGF1 FGF16 FGF18 FGF2 FGF20 FGF21 FGF23 FGF5 FGF7 FGF9 FGFR1 FGFR2 FHIT FLNA FLNC FLT1 FN1 FOS FOSL1 FOXO1 FOXO3 FRAT1 FRAT2 FST FUT8 FYN FZD10 FZD4 FZD5 FZD6 FZD7 FZD8 GAB1 GADD45A GADD45G GDF6 GHR GLI3 GNA12 GNAI1 GNAI3 GNAQ GNAS GNB1 GNB4 GNB5 GNG10 GNG12 GNG5 GOLPH3 GOLPH3L GPC4 GRB2 GRIA1 GRIA2 GRIA3 GRIN2A GRM5 GSK3B GYS1 HDAC2 HERC1 HERC3 HERC4 HHIP HMGA2 HMOX1 HOXA11 HOXA9 HSPA1B HSPA8 HUWE1 IFNA14 IFNA16 IFNA21 IFNA8 IFNAR1 IFNAR2 IFNG IGF1 IGF1R IGFBP3 IKBKB IL10 IL1R1 IL2RA IL2RB IL4R IL6R IL7R INHBA INHBB INSR IRS1 IRS2 ITCH ITGA1 ITGA10 ITGA11 ITGA2 ITGA2B ITGA3 ITGA4 ITGA5 ITGA6 ITGA7 ITGA8 ITGA9 ITGAM ITGAV ITGB1 ITGB3 ITGB6 ITGB8 ITPR1 ITPR2 ITPR3 JAK1 JAK2 JMJD1C JMJD7-PLA2G4B JUN KCNE3 KDM6A KDR KIT KITLG KLF3 KMT2A KRAS LAMA1 LAMA2 LAMA4 LAMC1 LAMC2 LAMTOR3 LEF1 LIMK1 LIMK2 LIPE LPAR4 LPAR5 LRP6 LTBP1 MAF MAP2K1 MAP2K6 MAP2K7 MAP3K1 MAP3K11 MAP3K12 MAP3K13 MAP3K2 MAP3K3 MAP3K4 MAP3K5 MAP3K7 MAP4K1 MAP4K3 MAPK1 MAPK10 MAPK12 MAPK14 MAPK7 MAPK8 MAPK9 MAX MCL1 MDM2 MDM4 MECOM MEF2C MGRN1 MID1 MITF MKNK1 MKNK2 MLLT3 MRAS MSH3 MSH6 MST1 MTOR MYB MYCN NCK1 NCK2 NCOR1 NEDD4 NEDD4L NF1 NFAT5 NFATC1 NFATC2 NFATC3 NFATC4 NFKB1 NFKBIZ NGF NKD1 NLK NOG NR4A3 NRAS NRG4 NRP1 NSD2 NTRK2 OSM OSMR PAK1 PAK2 PAK4 PAK5 PAX3 PAX5 PBX1 PBX3 PDE3A PDE3B PDGFA PDGFB PDGFC PDGFD PDGFRA PDGFRB PDHA1 PDK1 PER2 PERP PFKFB4 PFKL PGF PHKA1 PHKG2 PHLPP2 PIAS2 PIDD1 PIK3AP1 PIK3CA PIK3CB PIK3CD PIK3CG PIK3R1 PIK3R3 PKN2 PLCB1 PLCB4 PLCG1 PLD1 PLXNA1 PLXNA2 PLXNB2 PLXNB3 PLXNC1 PMAIP1 PORCN PPARG PPARGC1A PPIL2 PPM1A PPM1B PPM1D PPP1CB PPP1CC PPP1R12A PPP1R1A PPP1R3A PPP1R3B PPP1R3D PPP2CA PPP2CB PPP2R1A PPP2R1B PPP2R2A PPP2R2B PPP2R2C PPP2R3A PPP2R3C PPP2R5A PPP2R5C PPP2R5D PPP2R5E PPP3CA PPP3CB PPP3CC PPP3R1 PPP3R2 PRICKLE1 PRICKLE2 PRKAA1 PRKAA2 PRKAB2 PRKACB PRKAG2 PRKAR1A PRKAR2A PRKCA PRKCB PRKCI PRKX PRLR PRNP PSEN1 PTCH1 PTEN PTGS2 PTK2 PTPN1 RAB7A RAC1 RAF1 RALBP1 RALGDS RAP1A RAP1B RAPGEF1 RAPGEF2 RARB RASA1 RASA2 RASGRF2 RASGRP1 RASGRP3 RB1 RBL1 RBL2 RCHY1 REL RELA RELN RET RHOBTB1 RHOBTB2 RHOQ RNF7 ROBO1 ROBO2 ROCK1 ROCK2 RPS6KA1 RPS6KA2 RPS6KA3 RPS6KA6 RPS6KB1 RPS6KB2 RRAS2 RRM2 RUNX1 RUNX1T1 RUNX2 SDC1 SEMA3A SEMA3D SEMA3F SEMA3G SEMA5A SEMA6B SEMA6D SEMA7A SENP2 SERPINB1 SERPINB9 SERPINE1 SESN1 SESN3 SFRP1 SFRP4 SGK1 SGK3 SHC4 SHH SHISA5 SIAH1 SIN3A SIX4 SKP1 SKP2 SLC15A1 SLC1A1 SLC2A1 SLC2A4 SLC36A1 SLC3A2 SLC6A19 SMAD1 SMAD2 SMAD3 SMAD4 SMAD5 SMAD6 SMAD7 SMO SMURF1 SMURF2 SOCS1 SOCS2 SOCS3 SORBS1 SOS1 SOS2 SOX17 SP1 SPI1 SRGAP1 SRGAP3 SS18 STAT3 STAT5B STK11 STK36 STMN1 SUPT3H SV2C SYK SYVN1 TAB2 TAOK1 TAOK3 TBL1XR1 TCF4 TCF7L1 TEK TGFA TGFB2 TGFBR1 TGFBR2 THBS1 THEM4 TLX1 TNC TNF TNN TP53 TP73 TPM3 TRAF3 TRAF4 TRAF5 TRAF6 TRIM37 TRIP10 TSC1 TSC2 UBA6 UBE2A UBE2B UBE2D1 UBE2D2 UBE2D3 UBE2E2 UBE2E3 UBE2F UBE2G1 UBE2H UBE2I UBE2J1 UBE2K UBE2N UBE2O UBE2Q1 UBE2Q2 UBE2R2 UBE2W UBE3B UBE3C UBE4A UBE4B UBR5 UNC5C UNC5D VANGL1 VANGL2 VEGFA VEGFD VHL WIF1 WNT2B WNT3 WNT3A WNT5A WNT7A WNT9A WT1 WWP1 XIAP YWHAB YWHAE YWHAG YWHAH YWHAQ YWHAZ ZEB1 ZFYVE16 ZFYVE9 ZMAT3

Column: oncotarget-06-32115-s002.xlsx-Table_SIII-Unnamed_4
Caption: containing the gene names and miRNA entities for each enriched pathway is given in **Supplementary table SII**
Genes (258): ACTA2 ACTN4 ACVR1B ACVR1C ACVR2A ACVR2B AGO1 AGO2 AGO3 AGO4 ALDH1A1 ANGPT1 APAF1 APC ARF1 ARHGAP26 ARHGEF12 ARHGEF18 ARID4B ARNT ATP2A2 BAG4 BCL2 BDNF BMI1 BMP3 BMPR2 BTG1 BTG2 BTK BTRC CAB39 CAMK2D CAMK2G CASK CBX5 CCNB1 CCND2 CD28 CDC25A CDK5R1 CDK6 CDKN1A CFL2 CNTFR CREB5 CREBBP CRMP1 CSNK1G1 DDIT4 DKK2 DLL4 DNM3 DPYSL5 DTX1 DUSP10 DUSP4 DUSP8 DVL3 DYRK1A E2F1 E2F3 EEF2 EIF1AX EIF4EBP2 ELF2 EXOC8 EZR F7 FAS FASLG FERMT2 FGF1 FGF18 FGF9 FGFR2 FGFRL1 FOXO1 FOXO3 FRS2 FURIN FZD3 GAB1 GIT2 GLIS2 GNAI3 GNAQ GNB1 GNG12 GNG5 GRB2 GRIK2 GRIK3 HEY2 HNRNPA1 IGF1R IGF2 IL12A INHBB IPO5 IRF1 IRS1 IRS2 ITGB1 ITGB8 JAG1 JARID2 KPNA1 KPNA4 KREMEN1 LAMC1 LCK LIFR LIMS1 LRP6 MAGI1 MAML1 MAP2K3 MAP3K1 MAP3K13 MAP3K2 MAP3K4 MAP4K5 MAPK10 MAPK8IP1 MARK2 MCL1 MDM4 MED1 MEF2A MEF2C MEIS1 MITF MKNK2 MPRIP MRE11 MSH2 MTA1 NCK2 NF1 NFAT5 NFATC3 NFE2L2 NFIA NFIB NR5A2 NRG1 NRP2 NTF3 NTRK2 ORC2 ORC4 PAIP1 PARD6B PDGFA PFKM PIK3R1 PIM1 PITX2 PLCB1 PLCB4 POU2F1 PPARA PPM1D PPP1R12B PPP2CA PPP2CB PPP2R2A PPP2R5C PPP3CA PRKAB2 PRKACB PRKCA PRKCE PRKCI PSEN2 PTCH1 PTEN PTPN1 RAB7A RAB8B RAD50 RALA RANBP2 RAP2B RASA1 RASGRP1 RBPJ REST RHOB RHOU RICTOR ROCK1 ROCK2 RPL22 RPS6KA3 RPS6KA5 RPS6KB1 RUNX3 SAFB SERPINB5 SIN3A SIX3 SKI SMAD4 SMAD5 SMAD7 SMARCD2 SMPD3 SMURF1 SNAI1 SNCA SOCS2 SOCS5 SOCS6 SOX11 SOX2 SOX5 SOX6 SOX7 SP3 SPHK2 SPTBN1 SRC STAG2 STAT3 SUFU SYNGAP1 TCF12 TCF4 TCF7L2 TGFB2 TGFBR2 TIAM1 TIMP3 TJP1 TLK1 TLK2 TMSB4Y TNF TNFRSF11B TNKS TNPO1 TNS1 TP53INP1 TP73 TRAF3 TSC1 UBE2D3 UBE2G1 UBE2H VCL WASF2 WIPF1 YAP1 ZEB1 ZFYVE9 ZIC3

Column: oncotarget-06-32115-s002.xlsx-Table_SIII-Unnamed_12
Caption: containing the gene names and miRNA entities for each enriched pathway is given in **Supplementary table SII**
Genes (217): ABL2 ACP1 ACTA1 ACVR1B ACVR1C ACVR2A ACVR2B ADCY9 ADRB1 ADRB2 ADRB3 AFDN AGO1 AGO3 AGO4 AGT AKT2 ANAPC1 APC2 ARHGEF15 ARHGEF7 ATP2A2 BCL2L1 BTG2 CAMK1G CAPN3 CASK CASP2 CASP3 CBL CBX5 CCND1 CCND2 CCNF CD86 CDC25A CDC34 CDC42SE1 CDH5 CDK6 CDKN1A CHD4 CHUK CLDN12 CLDN16 CLDN18 CPSF4 CREB5 CSNK1D CYP19A1 DKK3 DLL4 DOCK3 DPYSL3 DSP DTX2 DTX4 DUSP1 DUSP4 DUSP9 DVL3 DYRK1A E2F2 E2F5 E2F6 EDN1 EEF2K EIF2B3 EIF2S2 EIF3J EIF4G2 EIF4G3 ELF4 ELP1 EPB41 ERBB3 ESPL1 ESR2 F2 F2RL2 F2RL3 FANCD2 FAS FASLG FGF11 FGF5 FRS2 FZD3 FZD4 GAB2 GHR GLRX GNAL GNAT1 GNG5 GRIA4 GRIK2 GYS1 HAND1 HBEGF HES7 HIF1AN HIPK2 HMOX1 HRAS HTR2B IGF1 IGF1R IGF2BP1 IKBKE IL10 IL6 INSR IRS2 ITGA11 ITGA2B ITGB3 ITGB8 KPNA1 KPNA4 KRAS KREMEN1 LAMTOR3 LIMK2 LRP6 MAP3K1 MAP3K2 MAP3K3 MAP4K3 MAP4K4 MAPK11 MAPK9 MBD2 MDM4 MEF2C MEF2D MITF MYC MYCN NAPEPLD NCOA3 NEDD4 NGF NLK NOS1 NRAS NTRK2 NTRK3 NUMBL NXN OSMR PAK1 PARD6B PARP8 PDGFB PHC3 PLA2G3 PLCL1 PLD3 PMAIP1 POLR2C POLR2D POLR3D POU2F1 PPARA PPM1A PPP1R7 PPP2R2A PRKAA2 PRKAB2 PTGS2 RAB8B RAG1 RALB RANBP2 RARB RASGRP1 RB1 RBL2 RHOB RHOG RICTOR RPS20 RPS6KA3 SMAD2 SMARCAD1 SMC1A SMO SMPD4 SOCS4 SOCS7 SOX13 SOX6 STK36 TAB2 TASOR TGFBR1 TGFBR3 THBS1 TIPARP TLR4 TNFAIP3 TNFRSF1B TNFSF10 TNS1 TP53 TPP1 TRAF4 TRPC5 TSC1 TSPAN2 TSPAN6 UBE2G2 UBE2L6 VIM WASL WNT1
